Paper: PMC11416388
Source: Rummagene, which extracts columns of genes from supplementary tables. Genes are given as human symbols even where the study used another organism, and not in the table's order.

Column: 405_2024_8737_MOESM1_ESM.docx-0-Gene
Genes (17): POU3F4 MYH9 USH2A LOXHD1 MYO7A TMC1 PTPN11 POU4F3 NF2 TMPRSS3 CDH23 COL11A2 MYO15A SLC26A4 LMX1A GSDME GJB2
